Paper: PMC11405670
Gene lists read by software from the paper's tables and supplementary files (Rummagene). Names were converted to human gene symbols, whatever the organism studied; row order is not kept.

Column: 41598_2024_Article_72941.nxml-Table_1-Gene
Genes (10): CASP1, CAT, CXCL8, CYBB, HMOX1, IL1B, PTGS2, STAT3, TLR2, TLR4
